Paper: PMC7411260
Source: Rummagene, which extracts columns of genes from supplementary tables. Genes are given as human symbols even where the study used another organism, and not in the table's order.

Column: Table_2.xlsx-S2-Unnamed_8
Caption: the others were located from 1,668 to 1,176,920 bp away from the nearest genes (**Supplementary Table S2**)  All associated haplotype blocks and nearby genes for erythrocyte traits  Click here for additional data file
Genes (25): ABHD12B, AGA, ARSK, ASAP1, CDYL, DHCR24, FAT3, FHIT, FLI1, FRS3, GABRA6, HUS1, IRX1, MACROD2, MIPOL1, NOX3, NRXN1, PLCB1, PRKN, PTGFR, QKI, RAB3C, SCYL1, SLC2A13, SPATA9

Column: Table_1.xlsx-Table_S2-Unnamed_5
Caption: including 27 suggested and 15 genome-wide significant SNPs. These associated with six erythrocyte traits (**Supplementary Table S1**)  All associated SNPs and nearby genes for erythrocyte traits  Click here for additional data file
Genes (28): ABHD12B, AGA, ARHGAP10, ARHGAP42, ARSK, CAMKK2, CFAP58, DHCR24, DNAJB9, EFNB2, FLI1, HUS1, LRP1B, LTBP3, NCAPG2, NOX3, NRXN1, OTOA, PLCB1, QKI, RFESD, RPH3AL, RSU1, SH2B3, SLC2A13, SPATA9, TSHZ2, VPS13D

Column: fgene-11-00848.nxml--Nearest_gene_4
Caption: identified four potential genes that were directly or indirectly related to high-altitude hypoxia adaptation (**Table 3**)  Associated haplotype blocks and nearby potential genes for erythrocyte traitsNameDHCR24FLI1PLCB1SPATA9
Genes (5): DHCR24, EFNB2, PLCB1, SH2B3, SPATA9
